Source: Rummagene, which extracts columns of genes from supplementary tables. Genes are given as human symbols even where the study used another organism, and not in the table's order.

Genes (97): ABL1, AIMP1, AKT3, ANKRD52, ASH1L, ATF7, ATP5MF, ATP5PD, ATP7A, AURKAIP1, BBS10, BRMS1, CCDC137, CDC42BPA, CHD9, CIC, DCHS1, DDHD2, DDX41, DNAJC7, DST, DSTYK, DYRK2, EHBP1, EIF5A, EMC6, EXOSC8, EXOSC9, FADS3, GATAD2B, GRPEL1, HCFC2, HGSNAT, HNRNPAB, KCTD18, KLF12, KLHL20, KLHL8, LNPK, MEX3B, MIB1, MRPL12, MRPL16, MRPL21, MRPL22, MRPL47, MRPS18C, MRTFB, MTFP1, MTR, NBEA, NBPF10, NCOA6, NDUFS6, NFIC, NME1, PARD3B, PDE6G, PFN1, POMP, POP7, PPP1R12B, PRELID1, PSMB3, PSMC5, PTGES2, RNF144A, RNF181, SLC25A39, SNF8, SNRPA1, SNRPC, SOCS5, SPATA24, SRP19, SSH1, SURF6, SYNM, TANC2, TCF12, TIMM50, TMEM126A, TOMM40, TSHZ3, TSLIG1, TTC1, TTC28, TXNL4A, ZBTB41, ZMYND11, ZNF148, ZNF436, ZNF491, ZNF593, ZNF641, ZNF704, ZNHIT3
Column: KBIE_12_2002621.nxml--Query
Caption: (Figure 4a), and the top 50 are displayed on the heat map (Figure 4b, **Table 3**)  Each 50 gene which showed positive and negative correlation with AKT3 expression based on TCGA-TGCT datasetAKT3ATF7GATAD2BNBPF10TSHZ3SSH1ZNF148HCFC2DDHD2NBEAMKL2CDC42BPAKCTD18EHBP1CHD9TCP11 L2TCF12ZMYND11ANKRD52CICKLF12ZNF704ATP7AMTRBBS10TTC28KLHL20HGSNATPARD3BASH1LDSTYKDSTSYNMMEX3BZBTB41NFICABL1ZNF436SOCS5KIAA1715RNF144AZNF491MIB1ZNF641NCOA6DCHS1PPP1R12BTANC2KLHL8DYRK2DNAJC7BRMS1PSMB3MRPL16SLC25A39FADS3PRELID1ZBTB8OSATP5HEXOSC8MRPL47POP7AURKAIP1MRPL22TOMM40RNF181ZNF593PSMC5GRPEL1TXNL4ATTC1C11orf48MRPS18CCCDC137AIMP1FBXO22OSPFN1SNF8SURF6EXOSC9ZNHIT3TMEM93NDUFS6EIF5APTGES2SPATA24POMPMRPL21PDE6GATP5J2MRPL12DDX41TMEM126ATIMM50SNRPCSNRPA1NME1SRP19MTP18HNRNPAB

Paper: PMC8810072
